Paper: PMC9357940
Gene lists read by software from the paper's tables and supplementary files (Rummagene). Names were converted to human gene symbols, whatever the organism studied; row order is not kept.

Column: DataSheet1.docx-0-Genes
Caption: Click here for additional data file
Genes (68): ALK APP ATRX AXL BACH2 BCL2 BCL2L11 BNIP3 BRAF CASP8 CD40 CDKN2A CFLAR CYLD DIABLO DNMT1 EGFR FADD FAS FASLG FLT3 GATA3 HAT1 HDAC9 HSP90AA1 HSPA4 ID1 IDH1 IDH2 IPMK ITPK1 KLF9 LEF1 MAP3K7 MAPK8 MLKL MPG MYC MYCN OTULIN PANX1 PLK1 RIGI RIPK1 RIPK3 RNF31 SIRT1 SIRT2 SIRT3 SLC39A7 SPATA2 SQSTM1 STAT3 STUB1 TARDBP TERT TLR3 TNF TNFRSF1A TNFRSF1B TNFRSF21 TNFSF10 TRADD TRAF2 TRIM11 TSC1 USP22 ZBP1

Column: DataSheet1.docx-1-MYCN
Caption: Click here for additional data file
Genes (6): CDKN2A HSP90AA1 MYCN PLK1 TNFRSF21 TRAF2

Column: DataSheet1.docx-2-gene
Caption: Click here for additional data file
Genes (18): CASP8 CDKN2A DNMT1 HSP90AA1 HSPA4 ID1 LEF1 MYCN PLK1 RNF31 SLC39A7 SQSTM1 TERT TNFRSF21 TRAF2 TRIM11 TSC1 USP22
